Paper: PMC12642297
Gene lists read by software from the paper's tables and supplementary files (Rummagene). Names were converted to human gene symbols, whatever the organism studied; row order is not kept.

Column: 12967_2025_Article_7347.nxml-Table_3-Target
Genes (6): METTL14 ALKBH5 FTO YTHDC1 IGF2BP3 METTL3
